Source: Rummagene, which extracts columns of genes from supplementary tables. Genes are given as human symbols even where the study used another organism, and not in the table's order.

Genes (298): B4GALT7, ADH1B, TFF3, PDK3, SRD5A3, TKTL1, PMM2, NUP133, PGAM1, QSOX1, MPI, SLC25A13, SLC16A3, SPAG4, EGFR, GALE, ENO3, GAPDHS, SLC2A5, SOD1, PGAM4, PFKFB4, AAAS, BIK, ALDH3A2, ADH5, NUP50, GOT2, ECD, TPBG, NUP54, NUP210, CLN6, XYLT2, HKDC1, AK4, CYB5A, NUP98, IDH1, FBP2, NUP188, RRAGD, TPST1, ALDH7A1, PFKFB3, RARS1, MPC1, SAP30, EXT2, SDC1, GAPDH, AKR1A1, NUP88, GOT1, GYS1, CHST4, KIF2A, POM121, TGFA, ARPP19, IDUA, ALDOB, GPC1, ADH6, GYS2, CAPN5, NDST3, CDK1, BPNT1, RPE, RBCK1, B3GAT1, MIOX, ARTN, CASP6, GPC3, HK1, EGLN3, PDHA2, TPI1, HS2ST1, PGLS, CHST1, CHPF2, B4GALT2, ALDH2, GNPDA2, ALDOA, PCK1, PFKM, PGP, PKM, GCLC, ERO1A, DLAT, FAM162A, GPI, HSPA5, PGK2, LDHAL6A, KDELR3, MPC2, GALK2, EFNA3, KIF20A, TGFBI, IRS2, CLDN3, HMMR, EXT1, ME1, LDHAL6B, PSMC4, NUP214, SOX9, NUP35, NDUFV3, ACSS2, CENPA, NUP42, ALDH1A3, PKLR, PFKFB2, LDHB, SLC2A1, HDLBP, DCN, GCKR, FKBP4, IGFBP3, MED24, P4HA1, CHST12, TXNIP, MIF, PYGL, DEPDC1, PRPS1, GMPPA, GPC4, UGP2, COG2, ALDH3B2, CACNA1H, CTH, TALDO1, NUP43, VEGFA, VLDLR, ZNF292, DSC2, NT5E, DLD, ANKZF1, FUT8, MET, RANBP2, ABCB6, ALDH9A1, TXN, FBP1, HAX1, PGM2L1, PCK2, COL5A1, ACSS1, GNPDA1, POM121C, DPYSL4, CHPF, GCK, ALDOC, PRKACG, MDH1, ME2, HS6ST2, GMPPB, B3GAT3, HOMER1, PPP2R5D, GFPT1, NUP160, NOL3, AGRN, ALDH1B1, SDHC, PDHA1, LHX9, SLC37A4, PAM, PFKL, HK3, LDHA, ELF3, PGM2, ADH4, NUP37, PRKACB, IER3, NUP62, ENO4, GAL3ST1, CD44, ADH1A, POLR3K, PPP2CB, GLCE, ADH1C, STC1, NSDHL, PC, PYGB, AURKA, PPP2CA, PGAM2, GNE, ENO2, GLRX, SLC2A3, PPFIA4, GPR87, NUP85, NUP107, G6PC1, PGK1, PDHB, CITED2, COPB2, GALK1, VCAN, HK2, ISG20, P4HA2, PPP2R1B, IL13RA1, NUP205, NUP93, STMN1, PPP2R1A, SLC2A4, B4GALT4, AGL, STC2, PPIA, AK3, ADORA2B, ADPGK, CHST6, CLDN9, ADH7, NUP155, PLOD2, SLC25A10, SDC2, CHST2, PLOD1, LDHC, NUP58, GALM, NDC1, RAE1, B3GALT6, ALG1, ANGPTL4, LCT, SEH1L, B3GNT3, SEC13, MERTK, PGM1, GFUS, MXI1, G6PD, ENO1, ANG, SLC2A2, ALDH3A1, GUSB, PFKP, CXCR4, NUP153, NANP, BPGM, SLC35A3, PHKA2, TPR, NASP, PKP2, MDH2, PRKACA, G6PC2, PAXIP1, PFKFB1, ALDH3B1, DDIT4, B4GALT1, LHPP, SDC3
Column: 41598_2025_11591_MOESM1_ESM.xlsx-Supplementary_Table_1-SupplementaryTable1_List_of_Glycolysis-Related_Genes_GRGs_and_Target_Genes

Paper: PMC12297368
